Paper: PMC9713014
Gene lists read by software from the paper's tables and supplementary files (Rummagene). Names were converted to human gene symbols, whatever the organism studied; row order is not kept.

Column: fonc-12-1059978.nxml--Unnamed_0
Caption: **2**  Multivariate Cox analysis to construction of the risk modelMRPL39MVPIFIT5PUSL1MRPL21MRPL14
Genes (6): IFIT5 MRPL14 MRPL21 MRPL39 MVP PUSL1
